Paper: PMC6787506
Source: Rummagene, which extracts columns of genes from supplementary tables. Genes are given as human symbols even where the study used another organism, and not in the table's order.

Column: JCMM-23-7029-s006.doc-0-Name
Caption: Click here for additional data file
Genes (10): IL6 IL10 XBP1 CCL2 ATF6 HSPA5 MRC1 EIF2AK3 DDIT3 CD163
